Paper: PMC11124706
Gene lists read by software from the paper's tables and supplementary files (Rummagene). Names were converted to human gene symbols, whatever the organism studied; row order is not kept.

Column: medi-103-e38260.nxml-Table_1-Gene
Genes (6): CA6, FN1, GAPDH, MYADM, PADI4, SLC4A10
